Paper: PMC4863305
Source: Rummagene, which extracts columns of genes from supplementary tables. Genes are given as human symbols even where the study used another organism, and not in the table's order.

Column: jep-3-043.nxml--Cisplatin_upregulated
Caption: to cisplatin or DATCP(IV), respectively, in comparison with untreated medium controls, are listed in **Table 1**  Alterations of gene expression in platinum drug-treated NCI-H526 cells. The 40 genes exhibiting highest down- or upregulated expression in treated NCI-H526 small cell lung cancer cells in response to cisplatin or DATCP(IV), respectively, compared with untreated cells (fold Δ: n-fold change in gene expression treated/untreated cells)TUBARPLP2TMSB10STMN1RPL41RPL17XRCC5RPS21UBE4ATUBA4RPS19CALM2DGKZRASGEFUBBRPL13ARPSS12HIST1H4CHNRPA2B1AHCYRPL26SLC25A5ATP1A1COX7CRPS16TPT1MORF4LTMSB4XRPL14HNRPA1HDGFSNRPFACTBUCHL1NGFRAPF1SMT3H2BTF3RPL31PPIA
Genes (38): LPL PAGE3 SERPINB8 SYT1 GRP PKIB DDC MS4A8 KLHL1 XAGE3 KCNMB2 CEP15 CROT XAGE1B PNMA5 DNER DCX MAGEA4 NKX2-2 MAGEC1 GBA3 RBP1 FOLR1 STMN2 NKX2-1 SIX3 PAGE5 MAGEC2 ASCL1 TRIB2 ISL1 SLC43A3 ELAVL4 NCALD FOXG1 TUBA3E APOBEC3B COL1A2

Column: jep-3-043.nxml--DATCP_IV_upregulated
Genes (39): WNT16 PRX PPEF2 LATS2 IFNA14 PTGFR BCL6 DGKQ CYP2C18 NPY MSTN SPACA4 DKK2 MPP4 TSLIG1 HTR3E FBXL13 EDIL3 HUS1B CDH13 SCNN1D BFSP1 TGM5 SLC3A1 EMCN SLC35B4 SLC4A4 DNAJB5 KCNK1 EYA1 HNMT KIF9 ADAM33 DMP1 FOLR1 HAVCR1 MMP26 CKMT2 RFPL1

Column: jep-3-043.nxml--Cisplatin_downregulated
Genes (38): NKX6-1 AZGP1 BASP1 THY1 MFNG NMT1 RGS13 RBM38 HNRNPA0 TNFSF8 SPOCK1 PTPN18 IL13RA1 FASN PRSS3 DDX1 RASD2 CSNK1G1 FABP5 RGL1 SYT7 ELF3 CD9 JAK1 AVIL GSTP1 VAMP2 TMPRSS3 NMU KMT2A COL27A1 SLC1A5 ID1 VIL1 EN2 SCGB2A1 MYO10 LY6E

Column: jep-3-043.nxml--DATCP_IV_downregulated
Genes (35): SUMO2 TPT1 RPL13A SNRPF DGKZ ACTB CALM2 TUBA4B HNRNPA2B1 TMSB10 H4C3 RPL26 RPLP2 XRCC5 SLC25A5 RPS16 DNMBP UCHL1 PPIA AHCY TMSB4X HNRNPA1 HDGF UBB RPS19 RPL17 RPS21 UBE4A COX7C BTF3 ATP1A1 RPL14 RPL31 RPL41 STMN1
